Source: Rummagene, which extracts columns of genes from supplementary tables. Genes are given as human symbols even where the study used another organism, and not in the table's order.

Genes (11): ANO8, ATP2B3, CYSLTR1, DDX18, LENG8, MOSPD1, PCYT1B, PITRM1, PPM1M, TTLL8, XKRX
Column: 439_2021_2279_MOESM5_ESM.xlsx-PRT_epil_1_1_Recessive_0_0_0_20-Unnamed_6

Genes (14): ANO8, ATP2B3, CYSLTR1, DDX18, LENG8, MID2, MOSPD1, OTUD5, PCYT1B, PITRM1, PPM1M, PWWP3B, TTLL8, XKRX
Column: 439_2021_2279_MOESM5_ESM.xlsx-PRT_epil_1_1_Recessive_0_0_0_20-Unnamed_10

Genes (12): ATP2B3, LLGL2, LUZP4, MAN1A1, PATJ, PCYT1B, PITRM1, RARG, RIPK2, SLC23A1, SLCO2B1, TCF7L1
Column: 439_2021_2279_MOESM6_ESM.xlsx-PRT_epil_1WGS_545controls_Reces-Unnamed_6

Genes (14): ATP2B3, CCDC71L, LLGL2, LRCH1, LUZP4, MAN1A1, PALM, PATJ, PCDH15, PCYT1B, PITRM1, SLC23A1, SLCO2B1, TCF7L1
Column: 439_2021_2279_MOESM6_ESM.xlsx-PRT_epil_1WGS_545controls_Reces-Unnamed_11

Paper: PMC8519929
